Paper: PMC3287822
Gene lists read by software from the paper's tables and supplementary files (Rummagene). Names were converted to human gene symbols, whatever the organism studied; row order is not kept.

Column: 1753-6561-5-S9-S10.nxml--Gene
Caption: optimal cluster number for each replicate, the average sensitivity and specificity were 0.71 and 0.7**2**  True discoveries in at least eight replicates with optimal cluster numbersF = 10, TP = 10, FP = 2, FDP = 17%ARNTKDRVEGFCVEGFAFLT1F = 9, TP = 15, FP = 2, FDP = 12%ELAVL4F = 8, TP = 19, FP = 4, FDP = 17%FLT4
Genes (7): ELAVL4, VEGFC, VEGFA, FLT1, FLT4, KDR, ARNT
